Paper: PMC7176739 (part 8 of 8)
Source: Rummagene, which extracts columns of genes from supplementary tables. Genes are given as human symbols even where the study used another organism, and not in the table's order.

Column: 41467_2020_15521_MOESM4_ESM.xlsx-1_27_WT_vs_ctrl1_nucleus-Gene
Caption: phosphorylation and the IR signature are causally linked. To investigate this question, we considered SRSF**1**  Supplementary Data 1
Genes (700): PPHLN1, SNRNP27, RNPS1, RPL35, SFPQ, NOC2L, CAMK2D, RRBP1, ZC3H11A, LGALS1, NDUFS2, RPS6, MARCKS, MECP2, TRA2B, KIF2A, ANP32E, GNL3, SNIP1, ADAR, APEX1, PPIA, ATP5PO, DPY30, NUCKS1, MCM4, RPS2, EWSR1, NCOA5, PHIP, RTCB, C1orf35, HSPB1, RPL3, PRP4K, BLM, SREK1, NHP2, CMAS, DSP, RPL11, CCT4, SMCHD1, SRSF5, WDR5, NDUFA5, FTSJ3, ATP5F1B, COIL, MSH2, KRT2, ZNF787, HNRNPM, LIMD2, NONO, RPL18A, SF3B1, TPT1, RIOX2, ZSCAN21, H4C1, GAR1, PABPN1, KCTD5, RPS25, CCT6A, AHNAK, PRDM2, TMPO, TBC1D10B, TUBA1B, NNT, RPS7, IKZF3, SMARCA5, RPL14, NDUFV1, NUSAP1, ZNF593, AIFM1, RPL30, CCT2, RPS19, CNBP, MYL6, CEBPZ, PRKDC, NOP16, CFL1, RBM34, XRCC6, ESF1, PA2G4, SNRPA1, CCT5, H1-3, ALYREF, PDIA6, RBBP4, POLR2A, CELF2, RPS18, ZCCHC17, H3C15, AHCTF1, NOLC1, NDUFS6, CHAMP1, COPB2, U2AF2, EEF1G, CWF19L2, HLA-A, RRP1, TOP2A, NDUFA9, TAGLN2, VDAC1, DIMT1, SND1, EEF2, GPATCH4, SUN2, RRP9, NDUFS3, PTBP1, HSPA9, RBMX2, HNRNPL, RPS15A, TKT, PSMA7, BCLAF1, C19orf53, NPM1, NOL7, INPP4A, CCT3, EIF4A1, SCAF11, RPS5, ENO1, H1-4, SUB1, RPL37A, CTCF, DDX50, RPL13, LTV1, SAFB2, RPL21, SNRPD1, NSA2, API5, SNRPB2, PRDX6, CXXC4, PHF3, MYH9, ZC3H14, GTF2I, RPL6, VCP, HNRNPR, DNTTIP2, H1-10, SUGP2, MPG, NUP205, H3-7, ARL6IP4, HDGF, ZNF768, ERH, ISG20, MKI67, RBM10, CHTOP, SRSF7, HNRNPH1, ANXA6, RPL10, IKZF1, ELAVL1, RBM17, THOC2, FIP1L1, POLR1F, HMGN1, POLR2E, HMGN2, DDX18, MAZ, SERBP1, TMA16, SRSF6, PRPF40A, MBD2, ILF3, CCAR1, TOP1, HNRNPAB, CIRSR, PRPF38A, HMGB1, NDUFS1, SNRPA, SMC1A, RUVBL1, TEX10, CORO1C, REPIN1, TPX2, UBAP2L, SEPTIN7, LMNB1, RBM22, CPSF7, RBMX, SYNCRIP, MCM3, SART1, XPC, DLAT, CENPC, HSPA5, PDIA3, PCBP2, HNRNPC, TES, SP110, RPS20, CHD4, LSM14A, SNRNP70, ZNF691, PDIA4, SMARCD2, IQGAP1, LASP1, TAF2, RPS24, SSR4, FAU, LMNB2, TMED10, RBM5, B2M, LBR, SPOUT1, UTP20, TRIR, HLA-DRA, CCDC88C, CORO1A, YWHAQ, HMGB3, SNRPF, PRDX1, ACTL6A, DDX1, HNRNPDL, ILF2, RPL32, ZNF675, FBL, SLTM, COPA, MRM3, RPL5, STAT1, MCM6, RPS29, COX6C, RUVBL2, BAZ1B, NKTR, CLK4, RP9, SF3B2, SON, EIF4B, DPF2, ATP5F1A, EIF2S1, RPS15, IRF4, ATP5F1C, RPL27A, HSP90AA1, HP1BP3, RPS12, SAFB, IMMT, EDF1, SRSF3, RPL19, CPSF6, NOL10, RPL18, HNRNPD, MRPL15, TAF15, NKRF, DDX41, H2BC21, CHD2, THOC5, RPL23A, DYNC1H1, DHX37, COX5B, YWHAZ, PSIP1, WARS1, SNRPD2, LMNA, ZNF24, FEN1, SFXN1, DNAJB11, VAPA, PNISR, RAD21, RRP1B, RALY, RPS13, TRIP12, RPS11, ALDOA, MANF, ZCCHC9, HADHB, TCP1, DNAJC9, S100A4, LONP1, NOL6, GSTP1, RPS23, PSPC1, PHB1, GTPBP4, YY1, BUD23, MTA2, RBM14, PNN, ARID2, P4HB, RPSA, GEN1, SUCLG1, COPG1, RRP12, SRRM2, SSBP1, USP39, TXNDC12, METAP1, C3, CCDC86, DHX9, DKC1, PRPF6, FUS, TCEA1, MDK, PINX1, RPL8, RPL24, SNRPC, MFAP1, ZC3H18, EIF3A, SRPRA, EEF1B2, RPS17, MRE11, CCDC137, SMARCC2, MDH2, NFX1, NOC3L, HMGB2, HMGN4, HLA-DRB1, UTP18, RPA1, NUP93, ACIN1, HMGN3, MYO1G, RPS4X, ZNF845, EIF4A3, HSP90AB1, CYCS, MYBBP1A, LSP1, PBRM1, KDM2A, ZC3H15, SNRPD3, SRRT, SRRM1, PRPF8, TUFM, PHF5A, PPIB, KRT1, GAPDH, SRSF1, SAP18, CRIP1, RPL28, TOP2B, DDX21, KIF11, RBM25, NOP56, RPS16, SARNP, DDX39A, RBM27, MRPL14, CD48, SF3A1, RPL31, KPNB1, RBBP6, RBM15, RPL15, SMNDC1, HNRNPA0, CANX, EEF1D, HNRNPH3, MRPL12, U2SURP, HNRNPK, REST, ERP29, PCBP1, IFI16, POLDIP3, SMC4, HNRNPH2, SF3A3, SRSF2, YLPM1, PDCD11, RBM28, TRIM25, RPL7, DDX17, PGK1, RPLP2, PRMT5, TAOK1, VDAC2, HNRNPA3, PABPC4, RPS14, PRPF4, FLNA, SPIN1, WDR77, NDUFS5, TRA2A, PHF6, RSRC2, CBX8, CBX5, LLPH, RPL27, PRDX2, MATR3, ZFP64, DDX46, PFKM, SF3B5, RCC2, RPL35A, NUDT21, RRP8, PHB2, SF1, CWC22, SMARCE1, RPS3, RPL12, KDM1A, DDB1, ACTG1, SNU13, NOP58, SMC3, SRSF10, UQCRH, TPR, DHX15, RPS27A, COX7A2, CCT7, DRAP1, RPL4, RSL1D1, MAP4, RPS9, MSN, CENPV, PRPF38B, FUBP1, LIG3, PPIL4, CWC25, SRSF9, PPA1, ACP1, TXNDC5, PRPF19, UBTF, FKBP11, NHERF1, RPL38, LARP1, SREK1IP1, LUC7L2, CHMP2A, PPM1B, TPI1, TUBB4B, RPL7A, SRP14, TCERG1, RAP1B, RBM26, HNRNPF, DCD, NUMA1, NIFK, WDR43, VARS1, ARGLU1, SSRP1, DLD, TFAM, LRRC59, MT-CO2, LDHA, RRS1, RPS8, DEK, ARHGEF2, THYN1, IL16, H1-2, PPIG, DNMT1, HSP90B1, CHD1, YTHDC1, ZNF638, TRIM28, RBM3, POLR2B, MCM7, LUC7L3, NDUFB10, PFN1, WIZ, TRIM21, CLK3, RPL36AL, NFXL1, DNAJC10, TMEM109, NDUFV2, MSH6, RAC2, PAK1IP1, PDIA5, PRPF3, HCFC1, PPIF, COX5A, RBM39, HSPD1, HADHA, CCT8, BANF1, ACAT1, PAICS, MACROH2A1, BUB3, DAZAP1, SLC25A3, ARPC1B, SLC25A6, RPL22, SPCS2, PUF60, PCNA, THOC1, HNRNPU, VIM, POGZ, STK38L, UHRF2, TCOF1, SNW1, SF3B3, SLC25A5, RANBP2, ZNF326, UQCRC2, H1-5, RPL10A, COX4I1, KHDRBS1, GLDC, RAN, CHERP, SRSF11, SHMT2, ALKBH5, XRCC5, TXN, CYC1, PRPF31, RPL9, DDX52, RPL29, RCC1, THRAP3, HSPA8, LYAR, MYH10, SNRNP200, SURF6, DDX23, UQCRC1, FBLL1, NUCLEOLIN, SMARCA2, EZR, STK38, SNRPE, DDX5, EIF2S2, CBX3, PARP1, KHSRP, FAM32A, HMGA1, CIRBP, RPS3A, SUPT5H, HNRNPUL1, PPP1CB, GLYR1, CRIPT, FRG1, HNRNPA2B1, TOMM22, MAP7D3, NOP2, MRPL34, GPX4, PFKP, TMA7, TARDBP, EHD1, ZGPAT, IMPDH2, EFTUD2, PTPN6, RPL23, ATP5PD, DNAJC19, CCDC59, MRTO4, SPTBN1, ZBTB7B, SRSF4, TUBB, MCM5, RPN1, SUPT16H, RPL34, COXFA4, BUD31, NAT10, SMARCA4, SERF2, U2AF1, NOP10, PKM, ARCN1

Column: 41467_2020_15521_MOESM4_ESM.xlsx-1_28_SD_vs_ctrl1_nucleus-Gene
Caption: phosphorylation and the IR signature are causally linked. To investigate this question, we considered SRSF**1**  Supplementary Data 1
Genes (714): MRPL15, CRIP1, RPS20, RAN, HNRNPK, RPL7, RPS27A, RUVBL2, ATP5PB, B2M, DDX17, SP1, DNTTIP2, NKRF, NOP2, MCM4, GAR1, H1-10, RPL22, TAF15, PRMT5, SSR4, CTCF, LGALS1, DPY30, PPIF, LDHA, ZKSCAN8, ILF3, ZC3H14, DRG1, NOC2L, MSN, SMARCE1, DLD, HCFC1, DHX9, DKC1, CD48, PSPC1, DDX23, PSMA7, HMGB2, RPL29, POLR2E, POLR1E, THYN1, SF3B5, PTBP1, EEF1D, RPS4X, SRRM2, ARCN1, SF3B3, GAPDH, RAP1B, S100A4, H3-7, SYNCRIP, PRPF4, UQCRH, FEN1, PAICS, MKI67, EIF2S1, POLDIP3, SMARCA4, RUVBL1, RPL6, CIRSR, EZR, RBM34, PDIA4, EIF4A1, SRSF1, DYNC1H1, HNRNPU, KRT2, SNRPE, ATP5F1B, YTHDC1, CFL1, WDR43, RPL14, CWC22, DIMT1, PCNA, THRAP3, RTCB, ZNF593, EEF1B2, IMPDH2, U2SURP, BUD23, NOL6, HSPA5, COPA, MRPL14, SRSF5, DDX41, PRDM2, BCLAF1, SRSF2, CPSF7, S100A10, SRP14, CHTOP, RBM22, PA2G4, COX5A, METAP1, HADHA, COX6C, UBAP2L, HNRNPL, DDX50, PRPF38A, C1orf35, NSA2, RPL3, SNRPF, RBM28, CENPV, HNRNPR, NOC3L, PPIA, FBL, SRRM1, RRP1B, TOMM22, TAOK1, TMSB4X, RPL27, YARS1, IFI16, C3, EWSR1, SNRPA, PDIA5, RPS24, PRDX2, PFKM, FRG1, PFN1, HSPA8, SNRPC, PUF60, FUBP1, ERP29, STK38L, PRPF6, RPS8, THOC5, SNRPD1, RPS15, NHP2, MAP4, PHB2, POLR1F, MDK, REST, SF3A1, DDX18, SLC25A5, ANXA6, COX6B1, RNPS1, MCM3, MYBBP1A, KRT1, ARL6IP4, ZSCAN21, CLK4, SND1, CCT4, FIP1L1, NUMA1, PGK1, MYH9, PABPC4, TMA16, PRPF31, LASP1, PDCD11, SRSF7, SPOUT1, HMGB3, RPS19, CAMK2D, NDUFB10, SNRPB2, RPS16, HNRNPD, ILF2, SNRNP200, RRP1, COPG1, HMGN4, RPL37A, CCDC88C, SRSF11, RBM17, IQGAP1, MATR3, RPL36AL, DDX5, HNRNPH2, ZC3H11A, IKZF1, RPS12, ARHGEF2, SREK1IP1, IL16, RPL38, CPSF6, BUB3, IKZF3, ZNF638, HCLS1, H1-4, TXN, ZFP64, MRPL12, FAM32A, RCC2, RSRC2, RPL30, HNRNPA3, FTSJ3, VAPA, ESF1, SF3B2, NAT10, BANF1, TMED10, ENO1, MDH2, RPL35A, SCAF11, TUBB4B, KIF2A, CCT6A, TPR, DNAJC10, ACTN4, CCDC137, RPL15, YWHAE, SAP18, CANX, DDX39A, RPS3A, NOP16, SAFB2, TAF2, CCT3, TPI1, VCP, PRDX6, CCT7, TMA7, ALYREF, STK38, NIFK, DLAT, KDM2A, SARNP, GPX4, RBMX2, ISG20, CBX8, FUS, POLR2B, API5, KHSRP, RBM25, LIG3, TPX2, VDAC2, RANBP2, EIF3B, SRSF4, MECP2, SUGP2, RPL11, SRSF10, SMC4, CCAR1, COX5B, SERBP1, VARS1, HNRNPM, CCDC86, CHERP, GNL3, ZNF787, RPS14, YY1, HMGN1, JAK1, TEX10, FARSA, SF3A3, MT-CO2, RPL21, RPS5, RBM26, SFPQ, MYO1G, GEN1, SNW1, MAZ, YLPM1, DPYSL2, TRIM25, RPL35, HNRNPH3, LLPH, IRF4, USP39, RPL12, SNRPD3, ZRANB2, FLNA, RPL28, DEK, ZC3H18, SAFB, ALDOA, SNRPA1, HP1BP3, MCM7, SLC25A3, TCERG1, DHX15, LUC7L2, H1-2, SLTM, PDIA3, SUN2, RPL23A, KCTD5, SNIP1, PINX1, CRIPT, LRRC59, SNRPD2, TBC1D10B, NOP10, UQCRC1, NPM1, PDS5B, PRPF8, HLA-DRA, RPL5, PRPF38B, PPM1B, CIRBP, HNRNPA0, POGZ, TES, C19orf53, TCOF1, RBM14, MSH2, ALKBH5, H1-5, BAZ1B, CCT5, RAC2, CORO1C, PHF3, RP9, CWF19L2, PPIB, CXXC4, SRRT, WIZ, ARGLU1, CLK3, NFXL1, HSPA9, PRPF3, MRE11, HNRNPA2B1, PRPF19, ADAR, TCP1, CELF2, NDUFA9, ARPC1B, RPS23, TRIR, PRP4K, PNN, RPS6, HNRNPAB, TRA2B, SF3B1, RCC1, RPA1, ACAT1, SUCLG1, NOL10, LTV1, CHD4, POLR2A, PPA1, GLDC, HNRNPF, HSP90AA1, RPS2, DAZAP1, RPS7, GATAD2B, SMC1A, WDR77, RPN1, PPHLN1, LSM14A, EIF2S2, CCT8, NHERF1, SON, ACP1, P4HB, HADHB, TOP2B, USP15, PARP1, NOP58, XPC, ATP5F1A, SPIN1, RPL19, HSPB1, PFKP, UTP20, RPL32, STAT1, AIFM1, SRSF9, ZNF768, PSMC2, TRIM21, ACTG1, EDF1, MPG, LBR, COIL, RIOX2, RBM27, CEBPZ, RRBP1, PCBP1, VIM, RPL4, RALY, HNRNPUL1, RPS15A, LYAR, ZNF675, ZBTB38, SURF6, EHD1, LMNB1, SSBP1, PHF6, EEF2, PKM, CCT2, EIF4B, SP110, SHMT2, TUBA1B, NCOA5, RPL24, HMGA1, RPL10, YWHAZ, SUPT16H, CNBP, CHD2, MSH6, COX7A2, RPS11, NDUFS5, ACTL6A, NOL7, ZNF24, SFXN1, NDUFS6, RPS13, IMMT, RRS1, HNRNPC, ZNF326, AHNAK, HSPD1, SSRP1, DDX52, HSP90AB1, RPL27A, LUC7L3, ATP5PD, MACROH2A1, RBM5, REPIN1, NDUFA5, H1-3, MFAP1, TKT, HLA-A, ACIN1, SEPTIN7, CYC1, THOC1, HNRNPH1, RPS17, HMGN3, TUFM, SMNDC1, PRDX1, MBD2, RPL23, ZGPAT, PRPF40A, LMNB2, CMAS, RPS25, PYCR1, MYL6, UBTF, RBM3, PABPN1, SUB1, MYH10, CHD1, EEF1G, INPP4A, RPL18, TMEM109, PDIA6, SMC3, DDB1, RBBP4, NUSAP1, NDUFS1, ZNF691, MTA2, UQCRC2, FBLL1, PBRM1, SMARCA2, DNAJB11, RPS29, XRCC6, KPNB1, ATP5PO, SRSF3, DNAJC19, ERH, HLA-DRB1, ZBTB7B, RPL8, RPL9, GSTP1, PPIG, RRP8, MANF, TRIM28, NOLC1, SREK1, DCD, SPCS2, SNU13, EIF4A3, PHB1, RPLP2, NUP93, TOP1, NUCLEOLIN, APEX1, NOP56, SMARCC2, GTPBP4, NUDT21, RBM39, RPL7A, PAK1IP1, SART1, NDUFV1, RPL31, RPS3, RBMX, MAP7D3, NDUFS3, U2AF1, SNRNP27, TOP2A, SRSF6, TCEA1, LMNA, TARDBP, SF1, RPL18A, TPT1, BUD31, EIF3A, ANP32E, CBX5, NONO, CBX3, RBBP6, RPL10A, U2AF2, DHX37, COX4I1, HNRNPDL, KHDRBS1, MRPS12, UTP18, DDX21, TXNDC5, TUBB, MRM3, CENPC, NFX1, HMGN2, CORO1A, MCM5, CYCS, RPL34, THOC2, YWHAQ, HMGB1, RPL13, RRP12, H2BC21, BLM, AHCTF1, TRIP12, ZNF174, SMCHD1, WDR5, SLC25A6, PTPN6, PHIP, HDGF, CWC25, ATP5F1C, H4C1, RBM15, SERF2, TRA2A, UHRF2, COXFA4, CHMP2A, TXNDC12, XRCC5, SRPRA, ZCCHC17, EFTUD2, SUPT5H, RAD21, PSIP1, SNRNP70, LONP1, MRTO4, SMARCD2, NNT, PCBP2, DDX46, FKBP11, ZCCHC9, H3C15, TMPO, RBM10, LIMD2, GLYR1, NDUFS2, WARS1, RPSA, PNISR, DDX1, TFAM, COPB2, FAU, ZC3H15, CHAMP1, RSL1D1, KIF11, MRPL34, RPS18, TAGLN2, SMARCA5, NKTR, RRP9, DNAJC9, DNMT1, GTF2I, CCDC59, RPS9, ARID2, PRKDC, ELAVL1, PPIL4, SPTBN1, MCM6, HSP90B1, GPATCH4, ATP5IF1, VDAC1, PHF5A

Column: 41467_2020_15521_MOESM4_ESM.xlsx-1_29_SA_vs_ctrl1_nucleus-Gene
Caption: phosphorylation and the IR signature are causally linked. To investigate this question, we considered SRSF**1**  Supplementary Data 1
Genes (631): RPL36AL, DDX1, HCFC1, SRSF3, PCBP1, SEPTIN9, IKZF1, NUCLEOLIN, SPIN1, HNRNPH3, RPL27A, TCERG1, SPOUT1, EIF3B, RPS17, HMGB1, TFAM, RPL23A, HNRNPUL1, MYL6, RIOX2, SFXN1, PRPF40A, WARS1, CPSF6, HNRNPL, LUC7L2, MRPS12, RPL7, MYH10, SYNCRIP, ANXA6, U2AF2, DDX46, HSP90B1, KDM1A, IFI16, SUPT5H, RPS16, REPIN1, UQCRC1, BUD31, RPL12, TOMM22, STK38L, AHCTF1, HADHB, RUVBL2, EEF2, KHSRP, PSMA6, FABP5, NFXL1, LMNB2, CELF2, PDIA6, HSPD1, RPS11, RPL19, TRIM28, SNRPD1, PABPC4, HNRNPD, PRPF31, ARID2, VIM, TOP2B, RRP1B, STK38, RBM17, YTHDC1, LONP1, SREK1, NSA2, ZNF787, DAZAP1, DEK, ZC3H14, HMGB2, SMARCC2, DRG1, DYNC1H1, CMAS, SEPTIN11, SND1, TAF2, ARCN1, RAN, EZR, LIMD2, RPL27, EEF1G, SNRPF, MAP7D3, MCM4, RBM3, KCTD5, H1-2, SNRPD2, YY1, ACAT1, CBX5, MAZ, AIFM1, PHIP, FIP1L1, VCP, RPS14, TPT1, PCBP2, PPA1, GAR1, MBD2, PPIF, RPL7A, RP9, NOL10, LMNB1, BLM, MYBBP1A, AHNAK, IL16, POGZ, API5, EIF2S1, RPS18, RPS20, SNW1, ZNF638, HMGN2, FARSA, CBX3, TMPO, TMA7, EEF1B2, SRSF7, GATAD2B, DCD, RPL10A, LMNA, RPS12, INPP4A, RPL28, XRCC5, NDUFS3, H4C1, COIL, MFAP1, CHERP, MSN, ATP5PO, GAPDH, SAP18, GSTP1, LYAR, DNAJC9, H1-10, MYH9, SMCHD1, HLA-A, DDX5, DHX37, DHX15, YWHAZ, ATP5F1B, HMGB3, MCM6, RBM25, RRP9, DNAJB11, YWHAQ, RPL15, CCT8, CCT7, TUFM, SNRPE, HADHA, MDH2, GLDC, RBM14, HNRNPA3, TXN, EIF3A, UHRF2, IMMT, SPTBN1, PARP1, SNRPB2, DKC1, RPS9, CRIPT, RPSA, IKZF3, SERF2, LASP1, VAPA, PDS5B, UBTF, SNRNP27, RPS8, STAT1, ATP5PD, LDHA, SRSF10, PRDX2, PSPC1, PPIG, PRPF8, CEBPZ, RPS5, CHMP2A, TCEA1, SAFB, HNRNPU, CCAR1, DNAJC19, SRSF2, NDUFS1, NOP2, FEN1, NOP58, MT-CO2, SARNP, XRCC6, TRIR, FUS, TPI1, PDIA5, EWSR1, SF3B1, RPL29, YLPM1, FECH, PRP4K, NUMA1, SMC1A, TBC1D10B, TMA16, ERP29, GLYR1, SNU13, RPL11, ARPC1B, TOP2A, EFTUD2, PTBP1, PSMC2, NONO, KRT1, HMGA1, SNRPA, ADAR, ZC3H15, RPL23, PRPF38A, RPS3A, B2M, NDUFS6, NUSAP1, MYO1G, HSP90AB1, DHX9, TXNDC5, SUCLG1, UQCRH, DDB1, KRT2, PSMA7, RRS1, HSPA8, SEPTIN7, DDX17, RPL18A, RPS25, NNT, KIF11, RPL18, ISG20, GTPBP4, PDCD11, SUB1, HSP90AA1, NUP93, TMEM109, GTF2I, COX5B, RPL6, SNRNP200, SART1, NOP56, CCT2, TCP1, MDK, RPL9, DPYSL2, HSPB1, RPS21, ILF2, IMPDH2, MSH2, H1-5, DNTTIP2, TRIM25, VDAC1, RCC1, SON, LIG3, SF1, CD48, PBRM1, RPL24, PSIP1, ACTL6A, MCM7, RPS15A, ILF3, VDAC2, CNBP, UTP18, CCT6A, MRPL12, NHP2, PABPN1, RPS3, ALKBH5, UBAP2L, RPS4X, ARHGEF2, HNRNPAB, FAU, PAICS, ALDOA, DNAJC10, TPR, COPA, APEX1, RPS19, CCT3, DLAT, HNRNPC, FRG1, TUBB4B, H1-4, DPY30, PHB1, EIF4A1, RBM15, SRSF9, RPL13, C19orf53, TES, BCLAF1, CFL1, SCAF11, HNRNPH1, ERH, CORO1C, POLR2A, RPS2, FLNA, TXNDC12, LRRC59, ATP5F1A, EEF1D, HCLS1, SF3A1, HNRNPA0, PGK1, RBM27, PNN, SRSF1, HNRNPK, RPS6, RPL30, ZC3H18, RPL5, BAZ1B, RPL31, POLR2E, SMC4, FKBP11, SNRNP70, NDUFV1, HNRNPR, NOLC1, EHD1, H3C15, POLR1F, SMARCD2, P4HB, U2SURP, SF3B2, MRPL34, IRF4, SF3B3, RSL1D1, NDUFS5, PRPF38B, DDX52, COX5A, CCT5, CIRBP, GPX4, SRRM1, PA2G4, SERBP1, SNRPC, RPL34, SHMT2, MECP2, SREK1IP1, RPS7, TCOF1, EIF4A3, ACTR2, SLTM, C3, RAD21, RPL3, HNRNPF, YARS1, CCDC59, LBR, CHD1, FBL, DDX23, NCOA5, CHAMP1, PFN1, FBLL1, ATP5PB, ZNF326, CORO1A, SPCS2, EIF2S2, PPIB, TAF15, PDIA3, RPL14, ATP5IF1, ACTN4, TARDBP, NOP10, CTCF, S100A4, MATR3, PRDX6, PFKM, RPL22, LUC7L3, RPS27A, HNRNPM, ESF1, ANP32E, EDF1, NKTR, RBM39, CCDC86, RPL35, SF3A3, TRIM21, G3BP1, GNL3, LGALS1, PUF60, SRRM2, WDR5, RPL32, RPS13, PRPF4, RBM10, RUVBL1, SRPRA, PRPF19, RAP1B, RPL38, PPIA, PPIL4, DRAP1, PHB2, XPC, VARS1, PKM, COX4I1, TMSB4X, RTCB, WBP11, RBMX2, PRKDC, S100A11, TAGLN2, TOP1, THYN1, LSM14A, ZNF174, DNMT1, CGGBP1, RPS24, FUBP1, DSP, NPM1, RRBP1, TUBA1B, SMARCA5, MCM3, PFKP, SLC25A5, HNRNPDL, KIF2A, POLR1E, NOC2L, LSP1, CXXC4, RPN1, SRSF6, CYCS, RPL8, ACTG1, SMARCA4, CCAR2, RPL4, TMED10, HDGF, PYCR1, USP39, MRPL14, SSRP1, C1orf35, CWC25, MAP4, SRP14, TRA2B, U2AF1, PPM1B, RPS29, RBM34, SRRT, HLA-DRB1, THRAP3, SMC3, ZNF593, ELAVL1, CHTOP, HP1BP3, RBM26, DLD, KPNB1, NDUFB10, DPF2, MKI67, BUB3, ARGLU1, COX7A2, IQGAP1, POLR2B, ACP1, RPS23, SSBP1, PAK1IP1, DDX18, SMARCE1, WDR77, SMARCA2, PRMT5, COX6B1, DDX21, RBMX, SRSF11, RBBP4, HSPA9, ACOT13, EIF4B, HSPA5, BUD23, PRPF3, TRIP12, SNIP1, RPLP2, ENO1, RCC2, TKT, WIZ, DDX39A, DDX41, ACIN1, POLDIP3, HMGN4, RALY, TPX2, SNRPA1, ATP5F1C, SNRPD3, BANF1, TRA2A, MRPL15, YWHAE, MTA2, FAM32A, PRDX1, RPL21, NUDT21, CHD4, COXFA4, SUPT16H, ALYREF, NOC3L, CPSF7, PCNA, PDIA4, NDUFA5, ZNF24, SFPQ, RANBP2, PRDM2, PPHLN1, NIFK, ZC3H11A, HMGN1, PTPN6, HNRNPA2B1, CANX, NOL6, RRP8, RPL10, CCT4, PINX1, RPL35A, TUBB, UQCRC2, NHERF1, KHDRBS1

Column: 41467_2020_15521_MOESM7_ESM.xlsx-2_14_MM1S_18cfz_KSEA-Kinase_Gene
Caption: In contrast, alternative exon splice site usage (exon donor (n = 113**4**)  Supplementary Data 4
Genes (179): PDK3, TRPM7, RPS6KA3, PIM3, MAP2K5, ROCK2, TESK1, ARAF, PRKCG, ACTR2, NLK, MAPK13, PRKCZ, MAPKAPK5, MAPK11, AKT3, NEK1, CLK4, GRK1, RPS6KA2, HIPK2, PRKAA1, IKBKB, LIMK1, DAPK3, VRK1, PRKCQ, CILK1, DYRK1A, STK10, AURKB, AKT1, MKNK2, TLK2, PLK4, PAK3, NUAK1, GRK3, AKT2, CAMK4, PRKDC, PAK6, PRKG2, PKD1, DMPK, CSNK1E, CAMK1, PRKD2, CDK9, CAMK2D, PIM2, CDK6, CHUK, LMTK2, MOK, MAPKAPK3, BCKDK, CDC7, NEK2, MAPK7, CHEK2, CLK1, CDC42BPB, STK24, PBK, PRKACB, GRK5, CDK1, TRPM6, MAPK14, ABL1, PRKD1, ATM, GSK3B, CLK2, MAP2K1, MAP3K8, STK26, CDC42BPA, MAP2K2, RPS6KA1, CSNK2A1, LRRK2, RPS6KB1, MAP4K5, MAP4K4, PAK4, BRAF, CDK7, CSNK2A2, GRK2, SRC, GRK6, CAMK1D, ACVR2B, PRKCB, PKD2, PRKAA2, PLK3, CSNK1A1, CDK3, VRK2, STK11, MAP2K7, MAK, CDK16, MARK1, PIM1, CAMK2G, PRKCH, CDK14, GSK3A, LIMK2, DYRK2, MARK3, AURKA, STK3, TGFBR2, TLK1, PRKCI, PAK5, PKMYT1, CDK4, CSNK1G1, SGK3, PRKCD, VRK3, MAPK3, MAPK10, MAPK6, EEF2K, MAPK9, ROCK1, MAPKAPK2, UHMK1, CSNK1D, MAP2K6, ERBB2, MAPK1, PAK1, CSNK1G2, PAK2, CDK2, PRKG1, MAPK8, RAF1, CDK5, CAMK2B, PDK2, MARK4, PRKCE, PRKACG, MAP2K4, PRKCA, HIPK1, WEE1, PDK4, EIF2AK2, PRKACA, MAPK12, TTK, PLK1, MTOR, MAP2K3, GRK7, CSNK1G3, LYN, RPS6KB2, PLK2, CAMK2A, PDPK1, SGK1, MKNK1, AURKC, PDK1, MARK2, MAPK15, ATR, CHEK1

Column: 41467_2020_15521_MOESM7_ESM.xlsx-2_15_MM1S_10melph_KSEA-Kinase_Gene
Caption: In contrast, alternative exon splice site usage (exon donor (n = 113**4**)  Supplementary Data 4
Genes (176): PDK1, PAK3, SGK1, CLK4, RPS6KA2, PRKCI, MAPK8, SRPK1, PLK3, CSNK1E, NUAK1, PRKD2, RPS6KA1, PAK5, NEK1, SRC, PRKCA, PRKAA2, CDC7, AURKA, PIM2, MAP4K5, CAMK2G, LIMK1, PRKCB, CLK1, DMPK, CHUK, CAMK4, PRKCZ, MTOR, RET, DAPK3, ACVR2B, ROCK2, IKBKB, RAF1, BLK, CDC42BPA, MAPK12, FGR, BRAF, MOK, NEK9, DYRK2, HIPK2, MAPK14, PRKACA, PDPK1, RPS6KB1, CDK14, PKD2, CSNK1A1, PRKCD, PRKCH, TESK1, MAP2K1, INSR, GSK3B, ABL1, AKT2, MARK3, CAMK2B, MAPK1, PRKD1, TGFBR2, LCK, PDK3, CHEK1, NEK2, CSNK1D, PRKDC, CSNK1G1, GRK2, CDK2, SGK3, PIM3, PLK4, YES1, MAP2K7, UHMK1, ARAF, MAP2K5, GRK6, PRKAA1, CAMK2A, PDK4, ROCK1, MAPK13, AURKC, PRKCG, NLK, GRK3, MAPKAPK5, PKD1, AKT3, CDK20, AKT1, CDK3, DAPK1, CSNK2A2, ATR, CDK1, PRKG2, EIF2AK2, WEE1, TRPM7, MET, MAP2K2, CDK16, RPS6KA3, PRKACG, CSNK1G3, PAK1, PAK4, ATM, PKMYT1, MAPK11, CDK7, MAPK7, TLK1, PAK6, MAPK9, PDK2, STK11, MAP3K6, PRKG1, TRPM6, ACTR2, GRK1, CSNK2A1, PRKACB, CDK5, PLK1, CHEK2, MAPKAPK3, MAPK10, CDK4, CDK6, MAK, MAPK3, CLK2, PAK2, RPS6KB2, LIMK2, STK26, CAMK2D, LYN, TTK, CILK1, HCK, STK10, PRKCQ, MAP3K8, PLK2, PIM1, CDC42BPB, JAK2, HIPK1, BCKDK, MAP2K4, MAP2K6, ERBB2, CAMK1, PRKCE, MARK2, MAP2K3, AURKB, GSK3A, MAPKAPK2, MAP3K5, MAP4K4, GRK7, GRK5, EGFR, CSNK1G2

Column: 41467_2020_15521_MOESM8_ESM.xlsx-Supp_Table_4_splicing-genes-VAF-Gene
Caption: vs. hematopoietic malignancies carrying mutations in splicing factors such as SF3B1, SRSF2, U2AF2, and ZRSR2**5**  Supplementary Data 5
Genes (104): CLK4, DDX27, FUBP3, U2AF2, ELAVL4, PRPF3, ZMYM3, ZC3H18, HNRNPH3, SRSF2, DDX18, RBM10, WBP11, RBM15B, THOC7, NOVA1, EEF1A1, TTC14, CELF4, WBP4, CDK11A, DDX5, PPIG, TRIM24, PCBP3, KIN, TCERG1, PRPF40B, DHX16, ZCRB1, SYNCRIP, SF3B3, RBM7, INTS7, THOC5, U2AF1, ZRSR2, DHX35, HNRNPL, RALYL, CDK12, EIF2S2, HNRNPDL, MTREX, GPATCH8, THRAP3, DDX20, ZC3H4, QKI, DDX23, NCBP1, ZCCHC8, ZBTB35, SRSF1, TNPO1, DDX17, CFAP20, SF3B1, EFTUD2, PABPC1, SPEN, PRP4K, SNRPN, RBBP6, SF1, U2SURP, INTS6L, SRSF5, ELAVL1, DDX41, CD2BP2, PLRG1, ZC3H13, DHX36, RBM8A, PCBP1, ELAVL2, PPIL4, RBM26, FUBP1, CCAR1, SF3B2, RNF20, INTS4, DDX3X, DHX9, MBNL2, IGF2BP3, NSRP1, MOV10, CCNQ, PRPF38B, PRPF39, SNRNP200, RBM25, RBMX, THOC6, CWC22, DDX50, HNRNPD, AGGF1, HNRNPK, VIRMA, RBM27
